Paper: PMC10806268 (part 22 of 167)
Source: Rummagene, which extracts columns of genes from supplementary tables. Genes are given as human symbols even where the study used another organism, and not in the table's order.

Column: mmc5.xlsx-h_all_v2022_1_Hs_symbols-Unnamed_84
Genes (2084): A2M, AAAS, AACS, ABCA13, ABCA2, ABCA4, ABCC1, ABCD2, ABCF1, ABCG5, ABCG8, ABHD10, ABHD13, ABHD6, ABLIM2, ABRAXAS2, ACADVL, ACE, ACKR3, ACOT9, ACP3, ACTA1, ACTB, ACTG1, ACTL6A, ACTN1, ACVR1C, ADAM17, ADAM22, ADAM9, ADCY1, ADCY2, ADCY3, ADCY4, ADCYAP1, ADCYAP1R1, ADD2, ADGRD1, ADGRE1, ADGRG6, ADH6, ADHFE1, ADIPOR1, ADNP, ADORA2A, ADRA2B, ADRB2, AFG3L2, AFTPH, AGAP3, AGBL1, AGFG1, AGL, AGO2, AGO3, AGPAT5, AGRN, AGXT2, AHCYL1, AHNAK, AIF1, AIFM1, AIPL1, AK1, AK4, AK8, AKAP5, AKAP6, AKR1C2, AKT1, AKT1S1, AKT2, ALB, ALDH1A2, ALDH1A3, ALDOC, ALKAL2, ALKBH7, ALMS1, ALPK2, ALS2, ALX1, AMACR, AMDHD2, AMFR, AMHR2, AMOTL1, ANAPC1, ANAPC15, ANAPC2, ANAPC4, ANG, ANGPTL8, ANK2, ANKFY1, ANKRD13D, ANKRD27, ANKZF1, ANO1, ANO2, ANO6, ANO7, ANP32B, ANXA1, ANXA2, ANXA3, ANXA8L1, AOC1, AP1B1, AP1G1, AP1S3, AP2A1, AP5B1, APAF1, APBA1, APBA2, APBB1, APC, APEH, APEX1, APH1A, APH1B, APOA1, APOBEC3C, APOD, APOE, APOOL, APP, APPL1, APPL2, AQP4, AR, ARC, ARCN1, ARHGAP32, ARHGAP4, ARHGAP42, ARHGEF25, ARHGEF7, ARID2, ARID4B, ARL11, ARL13B, ARL3, ARL5A, ARL6, ARL6IP5, ARRB1, ASAH2, ASF1A, ASH1L, ASH2L, ASPM, ATF3, ATF5, ATM, ATP13A2, ATP13A3, ATP1A1, ATP1A4, ATP1B1, ATP1B2, ATP1B3, ATP2B4, ATP2C1, ATP4A, ATP5MC2, ATP5MC3, ATP5PO, ATP6AP1, ATP6V0A2, ATP6V0D1, ATP6V1B2, ATP6V1E1, ATP7A, ATP9B, ATR, ATRX, ATXN3, AUH, AURKA, AURKAIP1, AXL, AZIN2, B2M, B3GNT2, B3GNT5, B4GALT7, B4GAT1, BABAM1, BACH1, BAD, BAG3, BAG6, BAK1, BANF1, BARD1, BAX, BAZ1B, BBC3, BBS4, BCAN, BCAR3, BCL2L10, BCL6, BCL7A, BCL9, BCO1, BECN1, BECN2, BET1L, BHMT2, BICD1, BID, BIN1, BIRC2, BIRC7, BLM, BMF, BMI1, BMP10, BMP2, BMP3, BMP4, BMP7, BMPR1A, BMPR2, BNIP3, BPIFA3, BPTF, BRAF, BRCA2, BRD2, BRD7, BRMS1, BRPF3, BRSK2, BST2, BUD31, C15orf62, C1QTNF1, C2CD3, C5, C5AR1, C5AR2, C6orf89, C9orf72, CA2, CA4, CACHD1, CACNA1H, CACNA2D2, CACNB3, CACNG4, CADM3, CADM4, CALB2, CALM1, CALM3, CAMK1, CAMKK2, CAMKMT, CAMTA1, CAPN1, CAPN2, CARD16, CARM1, CASP2, CASP3, CASQ1, CASQ2, CASS4, CAST, CATSPER4, CATSPERZ, CAV1, CAVIN3, CBR3, CBX4, CCAR2, CCDC172, CCDC61, CCKBR, CCL1, CCL11, CCL18, CCL2, CCL21, CCL25, CCL28, CCL3, CCL4, CCL5, CCL7, CCL8, CCN3, CCNA2, CCNB1, CCR2, CCR5, CCR6, CCT8L2, CD177, CD1B, CD1C, CD1D, CD209, CD28, CD300LF, CD3D, CD44, CD47, CD74, CD86, CDC14B, CDC20, CDC23, CDC26, CDC42, CDC42EP4, CDC50A, CDCA5, CDH1, CDK5R1, CDK5RAP3, CDK9, CDKN1A, CDKN2A, CDS2, CDT1, CDY1, CEACAM1, CEACAM5, CEBPA, CEBPD, CELA1, CELSR3, CENPE, CENPF, CENPI, CENPS, CEP162, CEP295, CEP55, CETN3, CFAP45, CFAP53, CFAP74, CFHR4, CFL2, CGAS, CHD3, CHD7, CHEK2, CHGA, CHI3L1, CHMP2B, CHMP4A, CHN1, CHODL, CHPF2, CHRM1, CHRNA10, CHRNA6, CHRNA7, CHRNB2, CHRNE, CHRNG, CHST12, CHTF8, CHUK, CIBAR2, CIITA, CILK1, CITED4, CKS1B, CKS2, CLASP2, CLCN4, CLDN17, CLDN22, CLDN4, CLDN5, CLDN7, CLEC12A, CLEC12B, CLEC16A, CLEC4G, CLN3, CLN8, CLNS1A, CLSPN, CLSTN1, CLTC, CLU, CMA1, CMAS, CNEP1R1, CNGA3, CNGB1, CNIH3, CNKSR2, CNNM4, CNOT3, CNOT6L, CNPY3, CNR1, CNR2, CNTN1, CNTN2, CNTN4, CNTROB, COBL, COG2, COL13A1, COL1A2, COL26A1, COL4A2, COL5A1, COL9A1, COLEC10, COMP, COX10, COX7B2, COX8C, CPLANE2, CPM, CPNE1, CPSF6, CR1, CRACD, CRB2, CRHBP, CRK, CRKL, CRLS1, CRMP1, CRX, CSF1, CSF1R, CSF2, CSHL1, CSN2, CST2, CSTF3, CTBP1, CTCF, CTH, CTNNA2, CTNNB1, CTSK, CTSW, CUTC, CUX2, CX3CL1, CXCL11, CXCL13, CXCL6, CXCR2, CXXC4, CYB5R3, CYFIP2, CYLD, CYP1A1, CYP1B1, CYP24A1, CYP27A1, CYP27C1, CYP2C9, CYP2D6, CYP2W1, CYP46A1, CYP4A11, CYP4F11, CYP4F12, CYP4F2, DAAM1, DAB2IP, DAG1, DALRD3, DARS1, DAXX, DBH, DBN1, DCLRE1C, DCN, DCTN1, DCTN3, DCTN4, DDB1, DDO, DDR2, DDRGK1, DDX1, DDX11, DDX27, DDX3X, DDX5, DEDD2, DEFB130A, DENND1B, DENND2A, DENND4B, DET1, DGKD, DGLUCY, DHTKD1, DICER1, DIPK2A, DIXDC1, DKK1, DLG1, DLG4, DLL4, DMAC2L, DMAP1, DMBX1, DMTN, DNAAF2, DNAH8, DNAJC15, DNM2, DNMT3A, DOC2B, DOCK1, DOCK3, DOCK4, DOCK5, DOK1, DPEP1, DPH2, DPP4, DPY30, DPYSL3, DPYSL5, DR1, DRAXIN, DRD1, DRD2, DRD3, DRD5, DRG1, DSN1, DSP, DSTYK, DTNBP1, DTWD1, DTX3L, DUSP1, DUSP16, DUSP19, DUSP22, DUSP28, DUSP6, DYM, DYNC1I1, DYNC1LI1, DYNC1LI2, DYNC2I1, DYNLT2B, E2F6, E4F1, ECI1, ECSCR, EDA2R, EDN1, EDNRB, EEF2, EFCAB9, EFNA1, EFNA4, EFNA5, EFNB2, EFTUD2, EGF, EGLN1, EGR1, EHD1, EHD2, EHD4, EHHADH, EIF2A, EIF2AK1, EIF2AK2, EIF2S3, EIF3M, EIF4A1, EIF4A3, EIF4ENIF1, EIF5AL1, EIF5B, ELANE, ELAVL4, ELK1, ELK4, ELL3, ELN, ELOVL3, ELOVL5, EME1, ENSA, ENTPD3, ENTPD8, EPB42, EPC1, EPG5, EPHA1, EPHA2, EPHA4, EPHB1, EPM2A, EPRS1, ERBB3, ERCC1, ERCC8, ERG28, ERGIC3, ESCO1, ESCO2, ESR2, ESRRB, ETAA1, ETFDH, ETS1, EVL, EVPL, EXOSC10, EXOSC2, EXOSC4, EZR, F10, F11R, F2, F2R, F2RL1, F2RL2, F7, F9, FABP3, FAF1, FAM107A, FAM20C, FASLG, FASTKD3, FAT2, FAXDC2, FBLL1, FBN2, FBP1, FBXO4, FBXO7, FBXW4, FCGR2A, FCN3, FCRL3, FDFT1, FGD1, FGD4, FGF1, FGF16, FGF19, FGF7, FGF8, FGFR2, FGFR4, FGL1, FGR, FHL3, FKBP1A, FLCN, FLII, FLNA, FLNC, FMN1, FMO1, FMR1, FN1, FNBP1, FOLR1, FOS, FOSL2, FOXC1, FOXK2, FOXN4, FPGS, FPR2, FRS2, FTH1, FURIN, FUT4, FXN, FXYD1, FXYD7, FYN, FZD10, FZD2, FZD5, FZD7, FZD9, GAA, GABRB2, GABRG3, GADD45A, GADD45B, GAK, GAP43, GAREM1, GAS1, GATA2, GATA3, GATAD2A, GBA1, GBE1, GCG, GCKR, GCNT2, GDF1, GDF9, GDPD3, GDPD5, GHRHR, GHRL, GHSR, GIP, GIT1, GJA5, GLB1L, GLI2, GLI3, GLMN, GLRA3, GLUD1, GLYATL2, GM2A, GNAI2, GNAL, GNAQ, GNAS, GNB4, GNE, GNG13, GNG2, GNG4, GNG7, GNLY, GORASP1, GOT2, GP1BA, GPAA1, GPAT4, GPC4, GPD1L, GPLD1, GPR137, GPR143, GPR15, GPR37L1, GPR4, GPR88, GPX1, GRB2, GREM1, GRHL3, GRIK5, GRIN3B, GRIP2, GRM5, GRP, GSK3B, GSR, GSTM1, GSTM4, GSTO1, GSTZ1, GTF2H1, GTPBP1, GTPBP3, GUCA1A, GUCY2D, GUK1, GZMB, H2AC13, H2AC14, H2AC20, H2AC21, H2AC4, H2AC7, H2AC8, H2BC10, H2BC11, H2BC12, H2BC14, H2BC6, H2BC7, H2BC8, H3-3B, H3C10, H3C14, H3C7, H3C8, H4C11, H4C12, H4C13, H4C3, H4C4, H4C6, H4C8, HACD4, HARBI1, HAS3, HAUS8, HBB, HBM, HCK, HCLS1, HCN2, HDAC1, HDAC2, HDAC7, HES1, HEXB, HEY2, HFE, HIBADH, HIF1A, HIPK2, HK1, HK2, HLA-DOB, HLA-DPA1, HLA-DPB1, HLA-DQA1, HLA-DRB1, HLA-E, HLA-F, HLX, HMGA1, HMGB1, HMGCR, HMGCS2, HMMR, HMOX1, HNRNPA2B1, HNRNPAB, HNRNPD, HNRNPU, HOPX, HOXA1, HOXA11, HOXA7, HOXC4, HOXC9, HPRT1, HPSE, HPX, HRC, HRG, HS2ST1, HSD3B1, HSPA14, HSPA1A, HSPA1B, HSPA2, HSPA5, HSPB1, HSPB2, HSPE1, HSPH1, HTN3, HTR1A, HTR2C, HYAL2, HYCC2, HYPK, ICAM1, ICOS, IDE, IDH1, IDO2, IFNA17, IFNA6, IFNG, IFNL1, IFNW1, IFRD1, IFT20, IFT57, IFT81, IGF1, IGFBP5, IGL, IK, IKBKB, IKZF3, IL10, IL12B, IL13, IL17A, IL17RC, IL18, IL1B, IL1R2, IL1RAPL1, IL2, IL20RB, IL23A, IL23R, IL2RA, IL2RG, IL4, IL4I1, IL5, IL6, IL6ST, IL7, IL9, ILK, IMMP1L, IMPDH2, INHA, INHBB, INHBE, INIP, INO80, INO80D, INPP4A, INPP5J, INPP5K, INPPL1, INS, INTS11, INTS5, INTU, IP6K3, IPMK, IPO5, IRAG2, IRAK1, IRAK3, IRF1, IRF7, IRS1, ISY1, ITCH, ITGA1, ITGA2, ITGA3, ITGAV, ITGB1, ITGB2, ITGB3, ITGB3BP, ITGB4, ITGB5, ITGB8, ITIH4, ITM2A, ITM2B, JAK2, JAM3, JARID2, JPH2, JPT1, JUN, JUP, KANSL2, KARS1, KAT5, KAT6B, KAT7, KCNA3, KCNA4, KCNA7, KCNAB2, KCNB1, KCNC3, KCNE1, KCNE5, KCNH8, KCNJ1, KCNJ11, KCNK2, KCNQ2, KCNS1, KDELR3, KDR, KHDC4, KHDRBS1, KIF14, KIF20B, KIF27, KIF3A, KIF4A, KIF6, KIFAP3, KIR2DL4, KIT, KLB, KLF4, KLF8, KLHDC3, KLHDC8B, KLHL18, KLHL20, KLHL24, KLHL25, KLHL31, KLK1, KLKB1, KLRK1, KMT2A, KPNA3, KPTN, KRIT1, KRT14, KRT26, KRT6B, KRT80, KRTAP19-3, KRTAP3-1, LAMA5, LAMB1, LAMB2, LAMP2, LARP6, LARP7, LBR, LCAT, LCE3D, LCK, LCN2, LCTL, LDB3, LDLR, LEF1, LEMD2, LEPR, LGALS3, LGALS7B, LGALS8, LGALS9, LGALS9B, LGALS9C, LGR5, LHB, LHCGR, LILRB1, LIMK2, LIN28A, LINGO4, LIPI, LIPM, LLGL1, LMAN2L, LOC102723407, LOXL2, LOXL3, LPAR3, LPGAT1, LRBA, LRCH1, LRIG2, LRP1, LRP5, LRP8, LRRC38, LRRC4B, LRRC8A, LRRK2, LSM1, LSM11, LTB4R, LTBR, LYAR, LYG1, LYN, LYVE1, MAD1L1, MAD2L1, MAG, MAGI2, MAGOH, MAGOHB, MAK, MALT1, MAML2, MAP1B, MAP2, MAP2K1, MAP2K3, MAP4, MAPK1, MAPK11, MAPK14, MAPK15, MAPK8, MAPK9, MAPKBP1, MAPRE1, MARCHF5, MARVELD3, MAS1, MAST2, MAX, MBOAT1, MCAT, MCHR1, MCM3AP, MCM6, MCM9, MCOLN2, MDC1, MDH1, MDM2, MECOM, MECP2, MED1, MED10, MED12, MED27, MED30, MEF2A, MET, METRNL, METTL9, MGARP, MGAT4A, MGAT4C, MGP, MGRN1, MICAL2, MIF, MINAR1, MINDY2, MIPEP, MKS1, MLKL, MMACHC, MMP16, MMP27, MMP28, MMP9, MMUT, MNDA, MNX1, MOGS, MOSPD1, MPC1L, MPC2, MPL, MPO, MPST, MRGPRX2, MRPL20, MRPL45, MRPL50, MRPS12, MRPS18B, MS4A2, MSH2, MSH5, MSH6, MSN, MSTN, MT-CO1, MT-ND2, MT-ND4L, MT3, MTERF4, MTHFD1, MTHFD2L, MTLN, MTM1, MTMR14, MTNR1B, MTOR, MTPN, MTTP, MUC1, MVK, MX2, MYB, MYBPH, MYD88, MYH7, MYH8, MYH9, MYL6B, MYLK, MYO1A, MYO1C, MYO5A, MYOD1, MYRF, NAA80, NADK2, NAGLU, NAIP, NALF2, NAV3, NAXE, NBAS, NCAPG2, NCBP1, NCK1, NCK2, NCKAP1L, NCKAP5L, NCS1, NCSTN, NDEL1, NDUFA10, NDUFA12, NDUFB2, NDUFB3, NDUFB8, NDUFS2, NDUFS4, NDUFS5, NEDD4, NEFL, NEK2, NEK6, NELL1, NET1, NEU4, NEUROD1, NEUROG1, NF1, NF2, NFAM1, NFASC, NFAT5, NFE2L2, NFKB1, NFKBIZ, NGEF, NGF, NGFR, NHERF1, NHERF4, NHLH2, NID2, NIPA1, NIPSNAP2, NKIRAS2, NKX1-1, NKX3-1, NKX6-1, NKX6-3, NLGN3, NLK, NLN, NME1, NME2, NME3, NMU, NOAZFP, NOCT, NOD2, NOG, NOP2, NOP53, NOS1AP, NOTCH1, NOVA2, NOX4, NPAS4, NPHS1, NPY2R, NR1D1, NR2E1, NR3C1, NR4A1, NR4A3, NR5A2, NRAS, NRBP1, NRG1, NRL, NRN1, NRN1L, NSG2, NSUN2, NTF4, NTMT1, NTN4, NTRK1, NTRK2, NTS, NTSR1, NUBP1, NUCLEOLIN, NUDC, NUP153, NUP155, NUP85, NUP93, NUPR1, NXF2B, NYNRIN, ODAD3, ODF4, OLFM1, OLFM4, OPHN1, OPN1MW2, OPRD1, OPRL1, OPTC, OR2AG1, OR2AT4, OR2B6, OR4F15, OR4X2, OR51E1, OR5L1, OR6K3, OR7D2, OR9A2, ORC1, ORC3, ORM1, ORMDL3, OSBP, OSBPL9, OSM, P2RX2, P2RX3, P4HA1, P4HB, PABPC4, PAK2, PAK3, PAK6, PALS1, PAN2, PARK7, PARP1, PARP10, PAX6, PAX7, PAX8, PBRM1, PCBP4, PCDHGB6, PCK2, PCNA, PCSK5, PCYOX1L, PDC, PDCD1LG2, PDE12, PDE4D, PDE7A, PDGFB, PDGFC, PDGFRA, PDHA2, PDIK1L, PDK4, PDLIM5, PDS5B, PELI2, PELP1, PENK, PEX13, PEX2, PEX26, PEX5L, PEX7, PF4, PFDN1, PFKL, PFKM, PFKP, PGAM4, PGAP4, PGK2, PGLYRP4, PGP, PHB2, PHEX, PHF10, PHF13, PHF20, PHLDB2, PHOX2B, PI16, PIAS1, PIAS3, PICK1, PIGO, PIK3C3, PIK3CD, PIK3CG, PIK3R1, PIK3R3, PIK3R4, PIK3R5, PIK3R6, PIM1, PIN1, PINK1, PIP4K2A, PIP4P1, PITRM1, PIWIL2, PKD1L2, PKD2, PKIG, PKN1, PKP2, PKP3, PLA2G10, PLA2G4E, PLA2G5, PLAAT5, PLAU, PLCB1, PLCB3, PLCD3, PLCG2, PLCH1, PLD2, PLEK, PLEKHG4B, PLEKHH2, PLK1, PLK2, PLXNB3, PMEL, PML, PNPLA8, POFUT2, POLQ, POLR1H, POLR2D, POLR2G, POLR2I, POLR3E, POM121C, POMGNT2, POMT2, POP5, POPDC2, POSTN, POT1, POU2F2, POU3F3, PPARA, PPARGC1B, PPCDC, PPME1, PPP1CB, PPP1CC, PPP1R15B, PPP1R3E, PPP2R1A, PPP2R2B, PPP2R5A, PPP2R5D, PPP2R5E, PPP3CA, PPP6R3, PRC1, PRDM1, PRDM4, PRIM2, PRIMPOL, PRKAA1, PRKAA2, PRKACA, PRKACB, PRKAR1B, PRKAR2B, PRKCD, PRKCE, PRKCH, PRKDC, PRKN, PRKX, PRM1, PRMT1, PROK1, PROM1, PRRX1, PSEN1, PSG9, PSMA5, PSMB11, PSMB2, PSMB8, PSMB9, PSMC3, PSMD1, PSMD10, PSMD13, PSMD6, PSME1, PSMF1, PTBP3, PTCH1, PTEN, PTF1A, PTK2B, PTK7, PTN, PTPA, PTPN1, PTPN2, PTPN6, PTPRC, PTTG1IP, PTX3, PUS10, PUS3, PVALEF, PXN, PYCARD, PYGM, PYHIN1, RAB10, RAB14, RAB1B, RAB21, RAB27A, RAB31, RAB38, RAB3A, RAB3C, RAB3D, RAB5IF, RAB7A, RAB8A, RAB8B, RAC2, RACGAP1, RAD51B, RAET1G, RALB, RALGAPA1, RANBP2, RANGAP1, RAP1GAP2, RAPGEF1, RAPH1, RARA, RASA1, RAVER1, RBBP4, RBBP5, RBCK1, RBPJL, RC3H1, RC3H2, RCC1, RDH10, RDH5, REG1A, RELA, RELN, RELT, REN, REPS2, RFC1, RFC3, RFFL, RFK, RGCC, RGS14, RGS9, RGS9BP, RHOA, RHOH, RHOQ, RHOT2, RILP, RIPK3, RIPPLY1, RIT1, RNASEK, RNASEL, RNF133, RNF139, RNF212, RNF40, ROCK1, ROCK2, ROPN1B, ROR1, RPGRIP1L, RPL11, RPL13, RPL24, RPL35, RPL37, RPL41, RPLP2, RPN2, RPS10, RPS14, RPS15A, RPS16, RPS18, RPS19, RPS27, RPS27A, RPS27L, RPS4X, RPS6KA1, RPS6KA3, RPS6KA6, RPS6KB2, RPS8, RPS9, RPSA, RRAGA, RRP8, RSAD2, RSF1, RSPO3, RUNX1, RUNX2, RXFP1, RXRB, RYK, RYR2, RYR3, S100A14, S100A8, S100A9, S1PR1, S1PR4, SAG, SAMD14, SAMHD1, SASH3, SCAP, SCARB1, SCART1, SCGB2A1, SCLY, SCN11A, SCN3B, SCN4B, SCN5A, SCN9A, SCNN1D, SCO2, SCYGR10, SDC1, SDC4, SDHAF2, SDHC, SEC16A, SEC24B, SELENOS, SELENOT, SELENOW, SEMA3D, SEMA4C, SEMA6A, SENP2, SEPTIN12, SEPTIN4, SERPINA3, SERPINA7, SERPINC1, SERPINE1, SESN1, SETD1A, SETD7, SF3B5, SFI1, SFRP1, SFRP2, SGCB, SGPP2, SGSM1, SH3GL1, SH3GLB1, SH3PXD2A, SH3RF2, SHARPIN, SHC1, SHC2, SHH, SHISA2, SHISA8, SHLD2, SHMT2, SHPK, SHROOM2, SIN3A, SIRT1, SIRT2, SIRT4, SIRT6, SIX5, SLAMF6, SLAMF8, SLC10A4, SLC10A7, SLC11A2, SLC16A10, SLC16A2, SLC16A7, SLC17A7, SLC18A1, SLC1A1, SLC1A3, SLC1A4, SLC24A4, SLC25A32, SLC26A3, SLC26A4, SLC27A1, SLC2A1, SLC2A8, SLC30A7, SLC34A3, SLC35A3, SLC35B3, SLC35B4, SLC35D1, SLC38A5, SLC39A5, SLC40A1, SLC47A1, SLC4A10, SLC4A8, SLC5A3, SLC5A5, SLC6A1, SLC6A13, SLC6A16, SLC6A19, SLC6A3, SLC7A5, SLC9A1, SLC9A7, SLCO1C1, SLCO2A1, SLCO3A1, SLIT2, SLX4, SMAD3, SMAD5, SMAD7, SMARCA4, SMARCA5, SMARCC1, SMARCD2, SMARCD3, SMC2, SMPD3, SMTNL2, SMYD3, SNAI1, SNAP23, SNAP25, SNAP47, SNRNP200, SNRNP35, SNRPA, SNTA1, SNW1, SNX3, SOD1, SOD2, SORCS2, SORL1, SORT1, SOS2, SOX1, SOX10, SOX9, SP100, SP140, SP7, SPAAR, SPACA5B, SPATA2, SPATA32, SPATA4, SPATA46, SPC24, SPCS3, SPDL1, SPEN, SPI1, SPIN2B, SPINK2, SPINK6, SPINT1, SPINT3, SPP1, SPPL2C, SPRY4, SPTB, SQSTM1, SRC, SREBF2, SRF, SRGAP2, SRI, SRM, SRPX, SRSF1, SRSF12, SSR3, ST3GAL2, ST6GALNAC3, ST8SIA2, ST8SIA3, STAC, STARD13, STARD5, STAT3, STAT5B, STBD1, STK16, STK24, STK25, STK39, STK4, STKLD1, STMN2, STRA6, STRN3, STX10, STX16, STX17, STX18, STX3, STXBP1, STXBP2, STXBP5, SUB1, SUGT1, SULF2, SULT1A2, SULT1B1, SULT1C2, SUPT6H, SUSD4, SUV39H1, SYK, SYNE2, SYNPO, SYP, SYT11, SYT3, SYT4, SYT5, TAAR1, TAB3, TACR1, TADA1, TAF4, TAF9, TAFAZZIN, TAL1, TAP2, TAPT1, TARDBP, TARS3, TASOR, TAX1BP3, TBC1D1, TBC1D20, TBCB, TBKBP1, TBP, TBPL1, TBR1, TBX18, TBX2, TBX21, TBX5, TCF15, TCF7L1, TCFL5, TDG, TDRD10, TEKT4, TENT4A, TERF2IP, TERT, TEX15, TFAP2A, TGFA, TGFB1, TGFBR1, TGFBR2, TGFBR3, TGIF1, TGM2, TGOLN2, THBS1, THBS2, THNSL2, THOC1, TIAM1, TIMM13, TIMP3, TIRAP, TLN1, TLR1, TLR2, TLR3, TLR4, TLR9, TMBIM6, TMC6, TMED1, TMED10, TMED2, TMEM100, TMEM106A, TMEM150A, TMEM161B, TMEM95, TMOD1, TMOD3, TMOD4, TMUB2, TNC, TNF, TNFRSF11A, TNFRSF13C, TNFRSF18, TNFRSF19, TNFRSF1A, TNIP2, TNXB, TOMM20L, TOMM34, TOMM7, TOP3A, TOR1AIP2, TOR2A, TOX3, TP53, TP63, TPM1, TPO, TPP1, TPPP3, TPX2, TRA2B, TRAF3, TRAF6, TREM2, TRERF1, TRIM11, TRIM16, TRIM21, TRIM32, TRIM59, TRMT61B, TRPC3, TRPC4, TRPC4AP, TRPV1, TSC1, TSC22D3, TSNARE1, TSSK2, TTBK1, TTC21A, TTLL1, TTPA, TUBA3E, TUBAL3, TUBB, TUBB6, TUBB8B, TUBD1, TUBG1, TUBGCP3, TULP3, TUT4, TYK2, TYROBP, U2AF1L4, UBA52, UBAP2L, UBB, UBD, UBE2D2, UBE2J2, UBE2N, UBE2U, UBE4A, UBQLN2, UBR5, UBXN2B, UCN, UFD1, UGT1A8, UGT2A1, UGT2B15, UHMK1, ULBP2, UMOD, UMPS, UNC119, UNG, UPF3B, UQCRFS1, UQCRQ, USP16, USP17L2, USP19, USP25, USP28, USP30, USP4, USP45, USP7, UTRN, UXS1, VAMP2, VANGL1, VASN, VCAM1, VCP, VDAC1, VDAC2, VEGFA, VMA22, VPS11, VPS18, VPS26A, VPS35, VPS37D, VSIG4, VTN, VWF, WAC, WFDC13, WFS1, WNK1, WNK4, WNT1, WNT11, WNT16, WNT2B, WNT3, WNT5A, WNT8A, WRN, WSB1, WWP1, XBP1, XG, XPNPEP1, XPNPEP3, XRCC5, YBX1, YIPF1, YJEFN3, YWHAE, ZBTB6, ZBTB7B, ZC3H12A, ZC3H14, ZC3H3, ZC3H8, ZDHHC23, ZDHHC7, ZFPM2, ZIC3, ZNF207, ZNF211, ZNF268, ZNF385A, ZNF423, ZNF462, ZPBP, ZRSR2, ZYG11A
